Gene lists read by software from the paper's tables and supplementary files (Rummagene). Names were converted to human gene symbols, whatever the organism studied; row order is not kept.

Genes (13): AQP1, AQP10, AQP11, AQP12A, AQP2, AQP3, AQP4, AQP5, AQP6, AQP7, AQP8, AQP9, MIP
Column: ahc-045-251.nxml--Isoform
Caption: The **1**  Tissue distributions of mammalian aquaporinsAQP0AQP1AQP2AQP3AQP4AQP5AQP6AQP7AQP8AQP9AQP10AQP11AQP12

Paper: PMC3496861
